Source: Rummagene, which extracts columns of genes from supplementary tables. Genes are given as human symbols even where the study used another organism, and not in the table's order.

Genes (10): SLC25A4, SLC38A1, SLC12A7, SLC25A6, SLC39A6, SLC6A17, SLC25A21, SLC8B1, SLC1A4, SLC8A1
Column: 42003_2024_7252_MOESM4_ESM.xlsx-Fig_5D-Gene

Paper: PMC11599727
